Paper: PMC6599399
Gene lists read by software from the paper's tables and supplementary files (Rummagene). Names were converted to human gene symbols, whatever the organism studied; row order is not kept.

Column: v1.xml-TABLE_1-Gene
Genes (68): ABL2 FBXW8 SH2D3A PIK3C2B LRIG2 TJP3 DOP1B MAP3K6 ADAM33 OR2T11 SREBF1 PROS1 TRPM4 C8B ZFP64 PXDNL CLCN2 SHD LTV1 NEK10 C10orf90 SLC9A5 PAPPA TECTA MRGPRG C6orf89 CEL FBXL13 TMEM131 ZNF24 ZNF793 RTEL1 PTCRA OR1N1 MFSD12 SRP72 SLC6A17 SYT15 ASCC3 CACNA1B PDCD1 PTPN1 AHNAK2 ZNF292 TLE2 PCK1 VPS11 NPTXR MKI67 RBM33 SNRNP200 ZWILCH HYAL4 PKD1 RRP1B COG5 PLD1 PACS1 COL15A1 PRKD3 ARHGEF18 BAHCC1 SARDH CAB39 LTBP4 ZNF618 OAS3 EPHA2
